Gene lists read by software from the paper's tables and supplementary files (Rummagene). Names were converted to human gene symbols, whatever the organism studied; row order is not kept.

Genes (9): CXCL1 CCL5 CCL3 CXCL12 CXCL5 CXCL8 PF4 CCL2 PPBP
Column: ijms-19-03217.nxml--Hemostasis
Caption: and environment can also determine the presence of chemokines and rate of wound healing (**Table 2**)  Relative chemokine expression in different wound types[71,73]CXCL2CXCL12CXCL8CXCL10CXCL11

Genes (12): CXCL1 CXCL12 CCL7 CXCL2 PPBP CCL3 CCL1 CXCL8 CCL4 CCL2 CXCL5 CCL5
Column: ijms-19-03217.nxml--Remodelling
Caption: and environment can also determine the presence of chemokines and rate of wound healing (**Table 2**)  Relative chemokine expression in different wound types[71,73]CXCL2CXCL12CXCL8CXCL10CXCL11

Genes (6): CCL3 CCL5 CXCL10 CCL4 CXCL9 CXCL1
Column: ijms-19-03217.nxml--Unnamed_6
Caption: and environment can also determine the presence of chemokines and rate of wound healing (**Table 2**)  Relative chemokine expression in different wound types[71,73]CXCL2CXCL12CXCL8CXCL10CXCL11

Genes (7): CXCL10 CCL3 CCL4 CXCL8 CCL11 CCL5 CXCL9
Column: ijms-19-03217.nxml--Unnamed_0
Caption: and environment can also determine the presence of chemokines and rate of wound healing (**Table 2**)  Relative chemokine expression in different wound types[71,73]CXCL2CXCL12CXCL8CXCL10CXCL11

Genes (5): CXCL10 CCL7 CXCL1 CCL11 CCL3
Column: ijms-19-03217.nxml--Skin_Grafts
Caption: and environment can also determine the presence of chemokines and rate of wound healing (**Table 2**)  Relative chemokine expression in different wound types[71,73]CXCL2CXCL12CXCL8CXCL10CXCL11

Genes (5): CXCL2 CXCL10 CXCL8 CXCL11 CXCL12
Column: ijms-19-03217.nxml--Unnamed_9
Caption: and environment can also determine the presence of chemokines and rate of wound healing (**Table 2**)  Relative chemokine expression in different wound types[71,73]CXCL2CXCL12CXCL8CXCL10CXCL11

Paper: PMC6214117
